Paper: PMC11247662
Gene lists read by software from the paper's tables and supplementary files (Rummagene). Names were converted to human gene symbols, whatever the organism studied; row order is not kept.

Column: ALZ-20-4499-s002.pdf-0-Gene; ALZ-20-4499-s002.pdf-2-Gene; ALZ-20-4499-s002.pdf-3-Gene; ALZ-20-4499-s002.pdf-4-Gene; ALZ-20-4499-s002.pdf-9-Gene; and 1 more
Genes (18): APCS APP CCN1 COL25A1 CTHRC1 FLT1 FRZB GDF10 GPC5 HTRA1 MDK NRXN1 NTN1 SFRP1 SLIT2 SMOC1 SPOCK2 SPOCK3

Column: ALZ-20-4499-s002.pdf-5-Gene; ALZ-20-4499-s002.pdf-7-Gene; ALZ-20-4499-s002.pdf-15-Gene
Genes (14): APP CTHRC1 FLT1 FRZB GDF10 GPC5 HTRA1 MDK NRXN1 NTN1 SFRP1 SLIT2 SMOC1 SPOCK2

Column: ALZ-20-4499-s002.pdf-13-Gene
Genes (6): HTRA1 NRXN1 NTN1 SFRP1 SMOC1 SPOCK3
